Paper: PMC12842234
Source: Rummagene, which extracts columns of genes from supplementary tables. Genes are given as human symbols even where the study used another organism, and not in the table's order.

Column: ijms-27-00997.nxml-Table_1-Unnamed_0
Genes (8): ACTB, GNAT3, IL6, TAS2R1, TAS2R10, TAS2R14, TAS2R38, TAS2R46
